Paper: PMC6731102
Gene lists read by software from the paper's tables and supplementary files (Rummagene). Names were converted to human gene symbols, whatever the organism studied; row order is not kept.

Column: oncotarget-10-5255.nxml--RPMI8226; oncotarget-10-5255.nxml--LP1
Caption: we identified the potential drivers and their associated targets for each myeloma cell line (**Table 1**)  Driver genes and the associated driver targets of multiple myeloma cell linesDriversKDM6ACASP8MAP3K1ARID1BMLL3CDKN2ATP53
Genes (9): KDM6A, KMT2C, NOTCH1, JAK3, KRAS, TP53, MAP3K1, ARID1B, ARID1A

Column: oncotarget-10-5255.nxml--Unnamed_4
Genes (7): CDKN2A, CASP8, TP53, KMT2C, MAP3K1, KDM6A, ARID1B
